Paper: PMC6137154
Gene lists read by software from the paper's tables and supplementary files (Rummagene). Names were converted to human gene symbols, whatever the organism studied; row order is not kept.

Column: 41598_2018_Article_30589.nxml--Protein
Caption: both a control and retrieval group were exposed to a foot shock (0.5 mA, **1**)  Proteins significantly changed by contextual fear retrievalDPYSL4NDUFB8NCANRPL26PCDH1PPP1R9BPTMSPRKCSHERC2ARSBGRM5NBEAKLC1SNX3
Genes (6): DPYSL4, NCAN, NDUFB8, PCDH1, PPP1R9B, RPL26
